Paper: PMC4775437
Gene lists read by software from the paper's tables and supplementary files (Rummagene). Names were converted to human gene symbols, whatever the organism studied; row order is not kept.

Column: v1.xml-Table_1-Unnamed_2
Genes (29): ROR1, BCL2A1, F2RL1, NAV1, LPP, AK4, CBLN2, TBC1D22A, SLC8A1, CEMIP, DEPP1, MYO10, TNFSF10, EFNA5, CDH4, LOX, MED16, GALNT3, COL6A3, LMF1, CA9, TMEM200A, CDH6, HILPDA, WNT5B, NDRG1, UNC5B, ABTB3, VEGFA

Column: v1.xml-Table_1-Unnamed_7
Genes (20): TMT1A, TOB1, HSPA4L, GDF15, DEPDC7, MDM2, GPR85, RAD51C, SLC16A6, SNRK, PLCXD2, ATF3, NUDT7, DACT1, EPPK1, BEX4, BICD1, TMEM52B, NEXN, PMAIP1
